Source: Rummagene, which extracts columns of genes from supplementary tables. Genes are given as human symbols even where the study used another organism, and not in the table's order.

Genes (7): CXCL3 NFKBIA IL6 IKBKE FGF17 MMP9 CXCL8
Column: LABT_A_2290527_SM9155.docx-0-Table_S2_qRT-PCR_primers_used_in_the_study

Paper: PMC12674317
